Paper: PMC8530461
Source: Rummagene, which extracts columns of genes from supplementary tables. Genes are given as human symbols even where the study used another organism, and not in the table's order.

Column: nihms-1680458.nxml--Gene
Caption: these 38, 25 were consistent with being causal based on SMR and HEIDI results (**Table 3**)  Meta-analysis of the discovery and replication PWAS of depression yielded 38 proteins associated with depression at FDR q < 0.05 among the 798 proteins common between the two PWAS. Among these 38 proteins, 25 were consistent with being causal based on SMR/HEIDI tests and are shown hereCTNND1RAB27BB3GALTLCNNM2P2RX7PSMB4GMPPBFAHD2BPPP3CCABCA5CSE1LHIBADHCACNA2D2SLC25A12LYRM4CCDC92LRP4MKRN1THUMPD3CCSADCY3NFXL1GDI2PDXDC1ATG7
Genes (13): CDH13, THUMPD3, HIBADH, CNNM2, CACNA2D2, B3GLCT, SLC25A12, CTNND1, P2RX7, B3GAT3, PSMB4, GMPPB, FAHD2B

Column: nihms-1680458.nxml--Unnamed_0
Genes (25): PDXDC1, B3GLCT, RAB27B, SLC25A12, ATG7, CCDC92, MKRN1, THUMPD3, CNNM2, PPP3CC, CACNA2D2, HIBADH, CTNND1, P2RX7, ADCY3, CSE1L, GDI2, FAHD2B, PSMB4, LRP4, NFXL1, CCS, ABCA5, LYRM4, GMPPB

Column: NIHMS1680458-supplement-Supplementary_tables.xlsx-SupTb2-Unnamed_2
Caption: brain protein abundances were associated with depression at FDR q<0.05 (Figure 1, Table 1, **Supplementary Table 1**)
Genes (1363): PSAT1, LRRC57, GFRA1, C2orf69, MCEE, NIPSNAP3A, L2HGDH, PGAM5, GCSH, GSTT1, PEX7, TIMMDC1, GUK1, IST1, RAB27B, VWA8, S100A1, HACL1, TSFM, NUAK1, SYNJ2, DGKA, VIPAS39, NUDT16, CCM2, BCAN, LCMT1, PFKL, DHRS7B, PTPN11, TRAF3, HARS2, HSDL2, NPLOC4, RECQL, TRNT1, PLEKHA1, SCRN2, DUSP3, MMAA, MYH14, GMFB, VPS4A, STX1A, USP8, PRDX1, ECHDC1, EML4, DCC, HBG2, FGGY, ENDOG, NLRX1, SLC25A24, ACE, HNMT, GFUS, IFT27, PRR7, DNM3, MRI1, ACOT2, DUSP19, NRIP2, ANXA6, ATL3, IFIT5, HSD17B4, HIP1R, EVI5L, MRAS, CBR3, STXBP6, TIMM21, PIP5KL1, HADH, YOD1, ADPRHL1, ADD3, MX1, LMO7, CAND2, RCSD1, ARL6IP5, HDHD3, NOS1, TRIM25, GALC, GSTT2, DDX51, GIMAP8, EARS2, GANAB, DDAH1, TBCB, SEC23A, KIAA0930, TMEM25, GNB1L, ACSF2, VPS13C, LYSMD2, LRP4, SNAP47, OSBP2, ALG8, TRMT61B, PDPR, YEATS4, RPA1, MTHFD1L, NDUFA6, ADSL, TUBA4A, FECH, TMEM177, CES1, RIGI, AVEN, TKT, TMEM163, SLK, DBR1, CACNB3, NOPCHAP1, SRXN1, AK5, UBE3B, DCAF6, KIAA1549, DECR2, COQ3, TPMT, GFM1, SLC5A6, PDE1A, SELENBP1, NHLRC2, PNP, MTHFD1, CAMLG, ADAP1, TRAP1, B3GAT3, GALM, FAM185A, ITGA1, FARP2, TMEM231, NAGK, UROS, PENK, CTPS1, ISLR, LHFPL2, EPB41L2, FLAD1, ATP1B3, PSMD9, ARMC6, PDIA3, ENPP4, NUB1, PDE4C, TMEM120A, CDC42BPB, FKBP15, CERS4, PNPO, DGKG, GRID1, PSMB4, SERAC1, SEC23IP, LONP1, WDSUB1, ASAH1, TXNDC5, ARHGEF37, ALDH4A1, NQO1, HIBCH, GART, FOLH1, MAN2C1, NT5E, JAM2, CWF19L1, PCYOX1, ALDH18A1, ACACA, SPRYD4, DHRS11, CDH6, ECI2, ECHS1, EPHX1, TPD52L1, TECPR2, SLC7A8, MGARP, GRWD1, PALD1, FDPS, SWAP70, PLXND1, ZC3HAV1, UNC45A, OLA1, CTSB, SNX1, NDUFAF2, DPYSL5, TMEM70, ESYT2, PIK3CD, TPP1, RASA2, PPCDC, DPP6, MBLAC1, PRTFDC1, S100A13, DENND2B, CD274, VAT1L, TPBG, BCAT1, LPCAT2, SV2C, AP5M1, PREP, FAM114A2, TPD52, HMBS, SLC25A11, ALDH7A1, QPCT, NRBF2, ACOT11, PITRM1, ANKMY2, CTSH, EPM2A, PCYT1A, SAT2, GPSM1, ACAT2, TNFAIP2, NAE1, INPP4A, ACADS, TMEM175, SLC10A4, GFM2, BAIAP3, CASP9, PLCB3, THEM4, BLVRA, DAAM1, STAT6, UCHL3, STX17, CCDC25, CPNE3, PPP2R5C, SAMM50, CDH13, GPX1, ACOT1, ACAA2, NIT1, DCPS, NKIRAS1, OSBPL8, SLC1A4, HIBADH, AACS, RDH13, NCOA7, DCK, CKAP4, BOLA1, HEXD, TST, LYRM9, ATP13A1, REXO2, NAAA, HBS1L, ME1, NAP1L4, EXOC6B, CRPPA, BKGD, PDIA4, TYW5, AMPD3, CSTB, LIG3, TIPRL, DAGLB, OXNAD1, HSD17B12, GCLM, NUDT19, MISO1, IFT122, NOSTRIN, UNC13C, PLIN3, RHPN2, FARSB, FXN, ITGAM, ACAD8, HDHD2, ATG4B, CAT, OSTM1, HSD17B11, DDX18, PLA2G4C, PAAF1, LGALS3, DIAPH1, SERPINB9, CHMP1A, TK2, LIN7A, FUT8, RFT1, MLEC, SENP8, COQ9, DOC2A, SH3PXD2B, SYN3, LRPAP1, EML2, SRSF9, CTSZ, KCTD21, POR, CACNA2D2, NUBPL, CARS2, SND1, IAH1, PCDH9, EPHB2, ELAPOR1, NMNAT2, ALCAM, MCCC1, KIF21B, RPA2, MYCBP, CSPG4, SPATA20, SRSF2, C15orf40, CZIB, PTGFRN, SSTR2, ASRGL1, FBP1, MYOM2, ZDHHC20, ANPEP, ACTN1, PANK2, PLGRKT, VAV3, CAPN2, PFKFB3, PLIN4, AMACR, SFXN3, ARNT2, MMUT, RBP1, ARL3, ACP1, DNLZ, CHGB, SLC25A15, SPRED1, RETSAT, ACTR1B, PEX6, RASGRF1, LRRC20, COMT, DPYSL4, DLGAP2, SNPH, ANGEL1, PGM1, ARB2A, SLC25A13, MECR, RASAL1, RUVBL1, CPPED1, CTU2, PDLIM2, TXNL4A, PMPCB, PIK3R4, SLC16A7, ACAP2, ART3, COQ10A, EHD4, CHKB, ARK2N, LRPPRC, PBLD, TMED5, CAB39L, DHRS4, CISD1, THSD7A, MXRA7, TPRG1L, MTAP, PACSIN3, ALDH9A1, DHTKD1, ATP13A2, PAWR, CORO7, PIP4K2A, RBBP9, RIMS3, S100B, ADD1, SVIP, CHI3L1, AKR7A2, GAA, MIX23, ADO, ARHGEF10, RWDD1, PPA1, SNX16, CISD2, ARSA, MBLAC2, HHATL, COX15, NECAB2, PITPNC1, EXOG, ACYP1, ARSB, CERS1, VPS35L, TARS3, NIF3L1, TTC38, CEP41, LACTB, DNAJA4, COA1, TP53I3, PDE1B, PHYHD1, MTHFS, SLC17A6, COA6, STAU1, RCN1, CNPY4, SPR, ANXA3, MRPL39, WIPI1, HTT, GPT, UBA2, GLRX, GNA12, TOP3B, GTPBP10, C5, OXLD1, ENO3, HYI, TMED8, GOLGA3, ARHGAP21, LRRFIP1, EFNA3, STEAP2, SUSD5, MANF, GNPDA1, SORD, MBOAT7, TECPR1, ALPL, EIF2B3, PDK1, TRMT11, ADCY9, PLCD1, HEBP1, RPL13, CLGN, JMJD7, LLGL1, TFB1M, SLC2A11, KCTD10, FAH, EPDR1, GNG8, PLD2, TPPP3, MCTP1, FSD1L, ALG11, NRP1, PDK2, WBP2, COQ5, FKBP1A, TMA16, GGA3, RALGPS1, NUDT14, QPRT, ACADSB, YES1, GCAT, ANKRD27, GSTM4, TMCC2, NTPCR, STON2, IFIT2, SLC39A12, GRK5, RAD23B, STAC2, DCAKD, CNNM2, NDUFS1, DGKQ, MGMT, RASA1, POGLUT1, CISD3, TJAP1, WARS2, RINT1, CAMKK2, NMRAL1, ALG1, GDI2, SRR, FAS, LMCD1, FARP1, ANO5, LZTFL1, SUSD2, AGL, SLC25A12, ABCG2, CRK, CPNE1, SCFD1, ORAI2, TXN, CYBRD1, MTIF2, IGLON5, SCRG1, CYP7B1, NEK4, SEC23B, ASAP2, PGD, SCCPDH, GGH, TRIM4, ANKRD16, YARS2, CD200, CHORDC1, UBQLN4, PPOX, RPAP1, GAMT, EDC4, PDF, LUZP1, CD53, TFAM, TATDN1, NHERF2, AAK1, SORBS3, CRTAC1, ADI1, GDPGP1, TRPM2, VSTM2B, TPP2, DCXR, PREX1, GSTZ1, GIMAP4, APOL2, STX6, DNAJC11, ACSS3, SCRN3, ITPR1, HINT1, GPR180, BHMT, NUCB2, ALKBH4, PDZD2, UFL1, PGAM2, UQCR10, WDR41, CMC2, RIC8A, MRGPRF, ACOX3, GPD1L, SLC22A23, PPAT, MGST1, PON3, MTRF1L, ETHE1, SLC2A5, LYPLAL1, SCO2, ECI1, ABCB6, DDTL, CMPK1, PML, GSTM5, CANX, COG6, ARL2BP, TIMM44, DARS2, SERGEF, TXNRD2, RLBP1, CS, ADCY3, KGD4, TMTC4, LCLAT1, LACTB2, SERPINF1, ENO1, CAPG, TRIM65, GPR37L1, AK3, GAN, ADK, SIRAL1, AS3MT, PRKG1, CNTN5, FAM221A, PI16, LYRM4, QNG1, BCKDHA, AKR1C3, NENF, ADA, MPI, PNKD, ARHGAP12, CRAT, RAB23, APPL1, DGUOK, OXSR1, BID, SDSL, DHRS4L2, TAPT1, MRPL45, ELFN1, PANX1, BDH1, SIRPA, ARMC10, HLCS, CCDC93, ECH1, PRKCB, TMEM33, PISD, SLC25A32, ASS1, LMOD1, TBC1D9B, CYP4F11, GNAQ, ANO6, FKBP2, LY6H, LIMK1, SPAG7, FHIP2B, THUMPD1, CD82, MYO6, IBA57, AAGAB, EPS8L2, RNPEP, CDC16, LMAN2, BLTP3B, NIPSNAP3B, HEMK2, SH3BGRL3, PDLIM4, TMEM51, COG7, NUP210, TYK2, THUMPD3, DEPTOR, INPP5E, SYTL2, TGFBRAP1, SLC2A8, MRPL9, CSRP2, SH3GL2, SNX5, ANXA11, PLEKHO2, APMAP, SIDT1, PLSCR1, ABCC8, ACOT8, FLOT2, UMPS, SLC14A1, LRRC40, RAB3D, RDH11, CCS, CTNND1, APPL2, DTYMK, SUCLG1, PHGDH, INPP1, HTR1A, ABCC4, C2orf76, AOC2, NPM2, NUDCD1, ME3, RABEP1, RRM2B, RASGRP1, CNPY2, DHRS7, CGREF1, GFER, SLC30A9, RAPGEF3, ERAP1, CALCOCO1, PLEKHA2, SULT1A1, KHK, DUSP23, DMAC2L, PACS1, ICA1L, ACOT7, KIAA1217, DEPDC5, ABCG1, VPS13A, PEPD, CCDC90B, NDUFB9, BCL2L13, STRN, UQCC6, RASA4B, TIMM9, GRHPR, ABCB8, NID2, RSU1, ISLR2, SLC41A3, SFXN4, SIRT5, QTMAN, GDE1, AADAT, PALM2AKAP2, NUDT18, GOPC, CYP4X1, LMAN1, H6PD, EIF2B5, NDUFAF1, HMGCLL1, SH3GL1, MAN2B2, SLC15A2, RANBP6, TXNRD1, SARDH, PPID, ME2, TRPV2, STK39, LIAS, PPIL3, SLC25A19, RUFY1, C3orf18, RIMOC1, GMPPB, TRAPPC5, EPHX2, CAMKK1, THTPA, GSTM1, DDT, ABHD6, PSEN1, IFI16, IRAG2, PCP4L1, VASN, VPS36, CPS1, PPP1R14C, VAPB, L3HYPDH, NQO2, GSTP1, GUCY1A1, TEX264, KRR1, DPCD, TAGLN3, ABHD12, PARL, TTLL12, EML1, SHMT1, HDDC2, MKRN2, PRICKLE1, BNIP1, GOT2, EFR3A, APRT, TAOK3, GALT, CPT2, GCA, SHPK, MLYCD, PPM1F, CDC42BPA, FASTKD5, ARHGAP25, NUDT6, COX11, BPHL, PPP2R5B, WDFY1, PSMD5, PDLIM5, ITPA, MRPL10, CRYL1, LMTK1, HINT3, CHL1, COX7A2L, ETFA, PTER, FSD1, RAB3C, CRYZ, CARHSP1, HTATIP2, PFAS, NAPB, NUDT8, CHMP4A, RIPK2, DNM1, NAPA, HAAO, SOD3, WWOX, NANS, RNH1, CSE1L, RHOT2, SNUPN, NSF, GCDH, ULK3, OSCP1, ANXA5, ALKBH7, PRKCA, BLTP3A, ABHD10, IMMT, DHODH, SNCG, TSPAN15, TAMM41, PLCG1, LRRK2, RFK, USP47, CCDC91, GSS, SNX15, GDPD1, LMBRD1, RCHY1, CENPV, SLC6A7, SNX32, STOM, PDE2A, TOM1L2, RNF141, PLEKHA6, CPOX, FAM120B, AMPH, PAK4, FASTKD4, AAMDC, CLIP2, PCMT1, DECR1, EOGT, VWA5A, CA4, ACO1, NMNAT3, ACSF3, IMPACT, SDF4, PPP3CC, LNPEP, ABHD11, EIF2AK4, FSCN1, SUCLG2, PSMB3, LSS, ARHGAP44, SDHA, PARS2, DCUN1D2, TFG, TSLIG3C, GMPR, TSPAN2, RMND1, STXBP5L, LRRC8B, DHRS1, SUMF2, DBT, TESC, ARHGAP32, IDUA, PGM3, GPRIN3, ECM1, NUDCD3, TMEM143, LARS2, OSBPL11, CDS2, CPNE8, CYB5R3, DENND4C, TMEM160, MIF, PGM2, C1QBP, SERPINB1, DNAJB1, LETMD1, ZMPSTE24, ASPHD1, TIMCC, HINT2, TM7SF2, XRCC1, NT5DC3, LGALS8, ESD, SYNM, GLRX5, GIPC1, TBCD, ALDH5A1, ALDH2, RAB5C, SLC6A17, SFXN5, MRS2, GTF3C3, RAB3B, SCRN1, H1-0, CLN5, MVD, ALDH1A3, ABCB9, SEMA4D, LRRC8A, DHCR7, PTGR3, THG1L, PTGR1, DPP10, ARHGEF25, CD38, SLC25A22, CBR4, AARS2, TDRKH, THEMIS, MICAL1, SEC14L2, C2CD2, MIPEP, WIPF1, SNX19, MMS19, MTIF3, PTPN18, TTC19, GAK, ASL, GSTO1, DISP2, CARM1, CACNA2D3, GOSR2, STAM2, SAMD4A, VSTM2A, LXN, ACY3, MOCS2, B4GALNT1, FUCA2, PTPMT1, CCDC92, ITGA6, WIPF3, AP3D1, NFXL1, MACF1, CORO2A, COL25A1, GPNMB, TRIM47, EMC1, ACAA1, FABP1, NME1, DHX38, FAM162B, COMTD1, FLNC, SLC33A1, PGP, PPP5C, SYNE1, NDUFS6, CHN1, CUL5, SIRT3, MAP1S, DIP2B, RELCH, PLCD3, GPC5, LARS1, FAM177A1, MPZ, CPVL, BCS1L, ADCK1, SDR39U1, ACSS1, WIPI2, WARS1, GSTM2, PGS1, ATE1, GMPS, CLYBL, LIPT2, MLF1, CPT1A, RABEPK, MCAT, PSMF1, NT5C, THNSL2, OLFM2, MICAL3, P2RX7, ATIC, SEC24C, IQGAP1, FDXR, MIMS2, LTA4H, AMZ2, FAAH, TMEM119, MRPL1, CTBS, FOXRED1, SARM1, BLVRB, GSTM3, EEFSEC, AUH, IMPA1, SULT1A2, COX20, NUDT2, LYRM2, FUCA1, GGCT, ABCA5, MDP1, THRAP3, AKR1C1, TRPT1, IQCB1, HEXB, PPIL1, SLC20A2, RPE, LHPP, PRKCD, SLC44A2, MTNAP1, TMEM106B, EIF4E3, MFF, EMB, PLD1, FNBP1, C2CD2L, PRODH, IDH2, HAGH, CIAPIN1, TTYH3, PSMA8, MOXD1, GNA13, CYSTM1, PAG1, CHCHD6, CORO1C, SHD, PMM2, GYPC, MTHFR, ACADM, ETFB, KCTD5, SUGP1, ORC4, SURF1, QRSL1, ERLIN1, RTF2, EXOC6, GUF1, FBLN7, STX4, EFHD2, ALDH1B1, ADHFE1, PFKM, ADH5, SLC39A14, EML6, APIP, GSKIP, MADD, SLC16A1, LIME1, TXNDC17, CRYBG3, NIT2, LSP1, ELP2, TMEM223, DNAJC10, EFEMP1, TBCE, PPA2, EGFR, GLO1, GBA2, NEK1, THOP1, MKRN1, TSTD1, RGS6, CPLX1, FAIM2, PPIH, TATDN3, PACSIN2, RAB24, PPTC7, CALU, TMEM43, FARS2, CTSD, TBCA, SLC7A6OS, TBCC, GLRX3, NFU1, AKR7A3, MAP6, GABRB2, MTPAP, ISOC1, SESTD1, SLC24A4, BBOX1, SSBP1, PRPF38B, COQ7, CRELD2, PLSCR4, NDUFAF5, DLG1, NT5C2, TBC1D4, FN3KRP, ATG7, IDH3A, SGTB, LRP1B, HDGF, ATP5PO, SHC4, PYGB, DIS3L2, IGFBP2, FAM131B, COQ6, STARD5, PANK4, PVR, MMAB, PICK1, RRM1, PYGM, FABP3, ZC2HC1A, OPALIN, SLC25A29, CSAD, DLD, PON1, ADPGK, THBS4, AKR1A1, KCNJ9, SCLY, GNPTG, PLCL1, MOCS3, PAFAH1B2, ETFDH, PCYOX1L, ASPH, NUDCD2, SAMHD1, KATNAL1, TBC1D13, CSDC2, BDH2, FAM171A1, AIFM3, LANCL1, IDH1, PTGR2, RAB37, MRPS27, NT5C1A, CCDC127, CNTNAP3, NASP, ALAD, TDRD7, TBC1D17, CPNE4, GGPS1, NTM, CYB561, TBC1D1, FN3K, D2HGDH, NME7, TTC5, DBNL, REPS1, PLXNA2, ALDH16A1, NARS2, GLB1, UPF3A, FAHD2B, FCGBP, CAST, STMN4, HMGCL, CDA

Column: NIHMS1680458-supplement-Supplementary_tables.xlsx-SupTb5-Unnamed_1
Caption: brain protein abundances were associated with depression at FDR q<0.05 (Figure 1, Table 1, **Supplementary Table 1**)
Genes (792): SCRN2, FGGY, HDHD2, ANO6, SLC25A15, PANK4, GPD1L, NT5E, HYI, WWOX, PRKCA, HDHD3, CTNND1, FAHD2B, ASS1, MECR, ASPHD1, DIP2B, RECQL, CAST, RMDN1, QRSL1, SYNM, NHLRC2, GFM1, NIT2, GTPBP10, COA7, AAMDC, SLC2A5, WDSUB1, DGLUCY, CES1, HMGCL, ACSS1, THBS4, ASRGL1, ARSB, DPYSL4, TXN, GART, ETHE1, CTSZ, ACSF3, MOCS2, MTHFD1, TBCD, MTRF1L, WARS2, TREX1, NME7, L3HYPDH, RMDN3, GPC5, PHYHD1, PACSIN3, MIX23, UQCC6, PDXDC1, GBA2, CSRP2, MEAK7, ADH5, ACOX3, PTGR3, GRWD1, S100A1, SH3PXD2B, ALCAM, DECR2, FNBP1, CYSTM1, DGKQ, ACOT1, STOM, GLB1, TRAP1, CALU, AK4, TFG, CYB5R3, GPSM1, CACNA2D2, NARS2, HAAO, PLGRKT, LIAS, IFIT5, DHTKD1, P2RX7, CRYZ, PGM3, PDE4C, TSTD1, TFAM, NT5C1A, SLC25A24, TMED5, TAOK3, PPP3CC, BHMT, IBA57, THEMIS, CLIP2, ITGA6, TYK2, COQ9, TBC1D4, RPAP1, DCAF6, GSDME, MAN2B2, PNPO, CAMKK2, ALDH16A1, PNP, ASAP2, GSTT2B, NECAB2, MIF, NAGK, ITPA, SWAP70, TPD52L1, ACADM, BCL2L13, SLK, BAIAP3, RABEP1, CPNE4, VPS13C, GSTM1, KIAA1549, HSDL2, IRAG1, COMTD1, CCS, NFXL1, DHRS7, RAB23, ACE, SPAG7, PACSIN2, FAAH, MOXD1, GALM, SCCPDH, IAH1, ZC2HC1A, MGST1, GNB1L, TARS3, GMPR, GFM2, SPATA20, TGOLN2, SRR, FOLH1, RETSAT, ARMC10, PREX1, FECH, DARS2, GLRX5, NTPCR, TMED8, CRTAC1, LSS, FARSB, BKGD, NDUFAF2, PDK1, REPS1, TMEM245, GPRIN3, VPS36, MTERF4, MVD, GDPGP1, SARM1, ABCB8, VWA8, SLC16A7, TSFM, NLRX1, RNH1, DCAKD, ALDH18A1, FAM131B, ECH1, POGLUT1, ETFB, NT5C3B, ME3, GDPD1, MCCC1, GIMAP4, CLGN, SERPINB9, CARS2, EXOC6B, ENDOG, PTPA, FAM114A2, FARS2, TRMT61B, WIPI1, C2CD2L, NQO1, MICAL1, DHRS1, TRIM47, DBT, ABCC4, UQCR10, EEF1AKMT1, NMNAT3, SIRPA, TXNL4A, TANGO2, PIP4K2A, NIPSNAP2, RSU1, PDLIM5, CNPY2, BPHL, HNMT, LMO7, EFL1, PGM2, PYCR3, MGMT, ELP2, MAP6, PI16, NUDCD3, TMCC2, PIP5KL1, PGS1, CYBRD1, GGCT, HACL1, LONP1, KIF21B, PREP, ADCK1, MGARP, INPP4A, STARD5, CISD2, PLIN4, FAM185A, AACS, FN3KRP, CYP4X1, MLF1, ACP1, SLC20A2, BBOX1, AS3MT, TECPR2, SLC25A12, GSTM2, CPOX, SEC23IP, DTYMK, TRAF3, TRNT1, ALDH7A1, MCEE, PRKCD, ODR4, GRID1, STX17, PANK2, SULT1A1, RMND1, PRKCB, HBS1L, VAPB, TPRG1L, SUSD5, ACTR1B, MFF, LDAH, CCDC91, MTARC1, CCDC92, CAPG, MTPAP, GLRX, SPRYD4, RAB27B, DNAJB1, DMAC2L, MESD, FLOT2, LMAN1, HADH, ULK3, PALD1, CTPS1, ELAPOR1, NUDT2, IMMT, FAM221A, HAGH, SARDH, NPM2, FBLN7, AK5, NT5DC3, NIT1, LGALS3, NUDT19, OSBPL8, GCAT, NADK2, THG1L, GUF1, PPA2, LRP4, SNX19, CRYL1, CA4, PSMD5, AARS2, MICAL3, MRGPRF, TIPRL, SNAP47, ATG4B, PCMT1, TTC19, MRS2, PDF, C2orf76, ARSA, ECHS1, PDIA4, WIPF3, SNCG, SCRN3, PPP2R5C, CEP41, UCHL3, CAMLG, GMPPB, INPP5E, LRPAP1, GOLGA3, PISD, CHL1, APIP, DPCD, GSTM5, PLEKHA2, RCN1, PEX6, DAGLB, ALDH1B1, LPCAT2, VWA5A, KHK, MTHFR, DCPH1, TIMM44, SYN3, APRT, MXRA7, GAA, NCOA7, MRE11, CCDC25, IDH1, NAPRT, PPIL3, ME1, EPHX1, POR, FSD1, NIPSNAP3A, ATP1B3, LNPK, H6PD, FDX2, SLC30A9, CRAT, LACTB2, VPS4A, EIF2AK4, ICA1L, DOC2A, LCLAT1, AK3, RINT1, BLVRA, AMZ2, SHMT1, DLG1, CANX, TOM1L2, HINT1, FASTKD5, PNMA8B, RAB5C, DHODH, FAH, PRKG1, COQ7, COX11, SUCLG2, PPID, RDH13, EXOG, RAB3B, TESC, BNIP1, DDT, CTSH, MRPL9, RRM2B, PMM2, GNPDA1, KATNAL1, COMT, QNG1, PCK2, ISOC1, RIDA, VIPAS39, ADD1, ANKRD27, SDHAF4, DEPTOR, NUDT16, CZIB, CSE1L, PARL, DLD, GLO1, HEMK2, GSTO1, MYO6, ACOT11, CSDC2, SIRT3, WIPI2, GAK, C3orf18, HSD17B12, LARS2, EML1, ANKRD16, ART3, PLSCR4, ADPRHL1, HINT3, ARHGEF25, PYGB, ECI2, LYPLAL1, SQOR, ADSL, MIPEP, AP3D1, PIK3CD, PANX1, SCRG1, THEM4, ATP5PO, SLC1A4, CTSB, SSTR2, OXSR1, ATIC, LACTB, COX20, DNAJA4, EFHD2, FPGT, LARS1, ACYP1, SLC17A6, TMEM43, LRRC40, PPP1R14C, GNG8, ADCY3, TEX264, ZMPSTE24, DHRS7B, NT5C2, GSTM3, DLGAP2, ABCA5, MLYCD, ARNT2, RNPEP, B3GLCT, SLC14A1, EARS2, PSMD9, CPT2, DUSP23, RBP1, CHMP4A, MTARC2, PSMF1, LHPP, LRRFIP1, IMPA1, BID, EPM2A, ADPGK, AKR7A3, PDLIM4, ARHGAP25, QPRT, AMACR, TRPV2, ACAP2, FASTKD4, GSTP1, NDUFAF1, SENP8, TRIM25, SDR39U1, CD38, ASAH1, CERS1, PLA2G4C, PTGR2, GPNMB, TBC1D1, PLEKHA1, MMAA, POMGNT2, RIMOC1, EMB, ADA, TBC1D9B, GANAB, SVIP, IVD, SLC5A6, UMPS, PGD, PITRM1, PYGM, AAK1, RHOT2, TMEM51, HIBADH, TUBA8, TAPT1, NOPCHAP1, MADD, PBLD, SURF1, MAN2C1, WARS1, WDFY1, NAXE, EEFSEC, TPBG, NUP210, CLYBL, SNX32, PFKM, CRPPA, MIMS2, COQ3, FDPS, THTPA, PEPD, DIS3L2, KYAT3, SESTD1, ABCG2, DCPS, ADO, RPE, PPAT, TP53I3, LNPEP, TMEM106B, CD200, NTM, EFEMP1, RTF2, D2HGDH, NUDT14, LXN, IQGAP1, RETREG2, CARM1, NME1, FBP1, ATL3, HIBCH, THNSL2, PLD2, TMA16, SORD, CNNM2, NUAK1, EHD4, S100A13, JMJD7, SLC2A11, ESYT2, IST1, BCAT1, STAT6, COQ10A, LYRM9, MAP1S, ISLR, NIF3L1, MRPS27, AGL, ALDH2, CPPED1, SLC7A8, NFU1, PLCG1, PTGR1, HSD17B4, DNM1, CPNE1, YOD1, SERGEF, ATE1, NMRAL1, HDDC2, NQO2, RDH11, ACADS, SIRAL1, C15orf40, RAD23B, ENPP4, NANS, IDH3A, MANF, APPL1, ECI1, ABHD11, SLC15A2, BCAN, MTRR, BDH2, BCS1L, SEMA4D, PSEN1, GFUS, B3GAT3, ALDH9A1, CAB39L, PPOX, RASA2, SLC25A32, AUH, KCTD21, GDI2, NUDT6, COA6, PGP, CPVL, C2orf69, ORC4, MRI1, APOL2, SV2C, ALDH5A1, NAAA, GOPC, AMPD3, GPT, GALC, PSMB4, GOT2, LMOD1, STAM2, TPMT, NUBPL, CAND2, ERLIN1, ACSF2, SFXN3, FAS, ASL, MTAP, MMAB, NAXD, SAT2, PFAS, EPS8L2, DPYSL5, ADHFE1, ERAP1, CHCHD6, BLVRB, ANXA5, FAM120B, LYRM2, CDC42BPA, MISO1, STXBP6, THUMPD3, ETFA, ALAD, CAT, CPNE3, S100B, STX6, CCDC127, MKRN2, RNF141, ERICH5, GCDH, ARL6IP5, PON2, RLBP1, JAM2, HHATL, ANXA11, CDH13, ABHD10, DGUOK, PLXND1, MPI, EPHX2, SLC33A1, BOLA1, RCHY1, DIAPH1, YARS2, COQ5, PPP2R5B, GPX1, FAM171A1, SCRN1, LYRM4, CARHSP1, SFXN5, ACAT2, EPB41L2, TTC38, RIC8A, DHRS4, SERAC1, TBC1D13, SLC41A3, PLCB3, L2HGDH, RIPK2, AKR1A1, CORO1C, PDLIM2, HTATIP2, NUDCD1, PPM1F, FDXR, APMAP, ATG7, GSTZ1, TAMM41, MX1, MKRN1, CD82, HIP1R, ANKMY2, CRK, FARP2, IFIT2, ARL3, PON1, CYP4F11, DCUN1D2, PGM1, EMC1, MRPL1, HEBP1, SIRT5, MMUT, ACO1, LSP1, DBNL, CBR3, SFXN4

Column: NIHMS1680458-supplement-Supplementary_tables.xlsx-SupTb6-Supplementary_table_6_Results_of_SMR_and_HEIDI_for_the_38_genes_that_had_meta-analysis_FDR_q_0_05; NIHMS1680458-supplement-Supplementary_tables.xlsx-SupTb6-Unnamed_1
Caption: brain protein abundances were associated with depression at FDR q<0.05 (Figure 1, Table 1, **Supplementary Table 1**)
Genes (38): HIBADH, PSMB4, B3GLCT, ARHGEF25, CDH13, GMPPB, CNNM2, ABCA5, NFXL1, CCDC92, SLC25A12, FAHD2B, CTNND1, CCS, GDI2, TOM1L2, ADCY3, PDXDC1, PPP3CC, LRP4, TANGO2, P2RX7, TBC1D4, LYRM4, ACADS, RAB27B, NAGK, ATG7, SLC30A9, CYSTM1, THUMPD3, CACNA2D2, PCMT1, PLCG1, MRPL1, CSE1L, EML1, MKRN1

Column: NIHMS1680458-supplement-Supplementary_tables.xlsx-SupTb10-Unnamed_2
Caption: brain protein abundances were associated with depression at FDR q<0.05 (Figure 1, Table 1, **Supplementary Table 1**)
Genes (46): ACYP1, TKT, FAIM2, PANK4, NDUFAF2, CDH13, SLC7A8, SLC25A12, PANK2, SLC30A9, PACSIN3, KCTD10, CAPG, DCAF6, NUDCD1, TECPR1, NEK4, CNNM2, CTNND1, CNTN5, AAGAB, PRKCA, LMBRD1, TMEM33, SPRYD4, ATG7, FHIP2B, SH3GL1, CZIB, POR, TGOLN2, FLOT2, EMB, LYRM9, GSS, P2RX7, BOLA1, RAB27B, B3GLCT, DEPTOR, RBBP9, CALU, STX4, SGTB, CISD1, CACNA2D2

Column: NIHMS1680458-supplement-Supplementary_tables.xlsx-SupTb11-Unnamed_2
Caption: brain protein abundances were associated with depression at FDR q<0.05 (Figure 1, Table 1, **Supplementary Table 1**)
Genes (215): SV2C, SIRPA, MRGPRF, BCL2L13, TRIM65, ATP13A2, AP3D1, GSTM1, STMN4, VPS13C, SIDT1, NFXL1, TMA16, PACS1, GSDME, RCHY1, ATG7, NAE1, ARHGEF25, TOM1L2, FXN, CAPG, AUH, PCYT1A, MRPL9, MMS19, AK4, SLC22A23, NECAB2, PLEKHA1, COMT, ADHFE1, NDUFAF1, NUB1, RWDD1, SGTB, WDFY1, FUT8, DDAH1, TNFAIP2, UQCR10, GRID1, TYW5, NT5C3A, KIF21B, TRAF3, CHORDC1, ADK, CEP41, CANX, STAT6, TESC, COQ5, LYRM4, FAM177A1, C3orf18, MTRF1L, SYNM, APIP, MIPEP, CBR1, NUAK1, APMAP, SUCLG1, TYK2, UMPS, ACTR1B, ACE, ASPHD1, ETFA, ITGAM, DBT, SENP8, RCN1, SARM1, EPHB2, TMEM163, SLC17A6, MACF1, RAB29, CSAD, PDE2A, GLO1, MTAP, SH3GL1, PTGR2, IFT27, LY6H, AAMDC, PPCDC, FAM221A, RASGRF1, CCDC127, SAMD4A, SAT2, ABCG2, SIRAL1, YOD1, MKRN2, PPAT, GSTM5, GGPS1, ADCY3, FAM171A1, RPA2, GALT, H1-0, GSTM2, AMPD3, PDLIM4, PSMD9, CDC42BPB, LNPEP, FARS2, CAMLG, DPYSL4, NRP1, HARS2, TDRKH, HAAO, APPL2, CARM1, ACSF3, ARNT2, MKRN1, POR, ELAPOR1, MYO6, LGALS3, PIP4K2A, SDHAF4, LACTB2, ETFB, PLCB3, AVEN, PTGR1, SUGP1, STX4, ICA1L, MICAL1, ETFRF1, UBQLN4, DOC2A, NUDCD3, CNNM2, VPS36, CPS1, GSTP1, RGS6, FARP1, TTC19, ULK3, OLA1, WBP2, HSD17B4, FSCN1, GNAQ, USP47, RUFY1, GRWD1, NUCB2, GPX1, PDXDC1, FDX2, ENDOG, LANCL1, LARS1, SLC6A17, NUP210, PRICKLE1, TXNDC5, KIFBP, CTNND1, SNX19, LRRC8A, GLRX5, ADCK1, FAM114A2, VWA8, PPTC7, PTPN11, CRTAC1, TRIM47, CPNE3, CARMIL1, NT5DC3, RASA2, IGLON5, RABEP1, TP53I3, TMEM120A, VAV3, GPRIN3, MTARC2, ACOT8, SLC25A12, NHERF2, PTGR3, UFL1, AAGAB, ZMPSTE24, ADA, PANX1, TGFBRAP1, COQ6, TGOLN2, HINT1, SPAG7, DEPDC5, RNF141, OXNAD1, ABHD12, CISD2, GOSR2, CERS1

Column: NIHMS1680458-supplement-Supplementary_tables.xlsx-SupTb12-Unnamed_2
Caption: brain protein abundances were associated with depression at FDR q<0.05 (Figure 1, Table 1, **Supplementary Table 1**)
Genes (116): ASAP2, LRPPRC, DPYSL5, NHERF2, ECH1, NUCB2, PDIA4, ACOT7, RNH1, LUZP1, NLRX1, ABHD6, RPAP1, ADSL, IFT122, FARSB, TKT, AAGAB, CZIB, C2CD2L, TXNDC5, USP8, FDXR, CTSB, RETREG2, LYRM2, CDH13, TBC1D13, CPNE8, SUSD5, CENPV, CARM1, NDUFS1, DISP2, TYW5, PAFAH1B2, MTHFR, SNAP47, MAP1S, TXNL4A, FSCN1, CAMKK2, DLD, NME2, C3orf18, EHD4, TGOLN2, PCMT1, TTC19, TMEM175, LACTB, PCK2, AAMDC, ENDOG, DEPTOR, WIPI1, TSTD1, RAB24, SLC25A12, EML2, TTLL12, DUS2, TRAP1, SLC44A2, LYSMD2, RCN1, HARS2, EMB, GATD1, ECI1, TM7SF2, ITGAM, NIPSNAP2, MPI, EIF2B5, ADCY3, WBP2, NANS, NOSTRIN, FOXRED1, NIT1, ARNT2, OLFM2, UROS, SGTB, DCUN1D2, CAMLG, PPOX, ULK3, PLCL1, FAM120B, AP3D1, NENF, FAM162B, TPD52, MICAL3, TREX1, GOPC, SYNM, RAB27B, B3GAT3, RPE, PDLIM2, TOM1L2, ASAH1, PPCDC, EIF2B3, TMEM120A, SPAG7, RWDD1, WDSUB1, HHATL, GOT2, LY6H, IDH3A, GANAB

Column: NIHMS1680458-supplement-Supplementary_tables.xlsx-SupTb14-Unnamed_2
Caption: brain protein abundances were associated with depression at FDR q<0.05 (Figure 1, Table 1, **Supplementary Table 1**)
Genes (42): THUMPD3, B3GLCT, COQ8A, ZNF660, CC2D2A, ATP5MK, ARHGAP19, MED24, WDR55, ZDHHC21, PIP4K2C, SPCS1, EPHB2, AREL1, RNF4, RBM6, ARHGEF7, PSEN2, PRMT6, SENP7, RPRML, NDUFA2, RAP1A, ZFYVE28, EXOSC1, ZNF197, RERE, TDRKH, ZNF304, ZWILCH, SEMA3F, GMPPB, ZNF445, TAL1, FAHD2B, NUP160, CALHM2, CCS, KNSTRN, CDH13, SLC12A5, MTCH2

Column: NIHMS1680458-supplement-Supplementary_tables.xlsx-SupTb15-Unnamed_2
Caption: brain protein abundances were associated with depression at FDR q<0.05 (Figure 1, Table 1, **Supplementary Table 1**)
Genes (11): CDH13, TKT, GMPPB, THUMPD3, NEK4, B3GLCT, EPHB2, FAHD2B, SLC25A12, HIBADH, CNNM2

Column: NIHMS1680458-supplement-Supplementary_tables.xlsx-SupTb15-Unnamed_6
Caption: brain protein abundances were associated with depression at FDR q<0.05 (Figure 1, Table 1, **Supplementary Table 1**)
Genes (10): CDH13, FAHD2B, CNNM2, HIBADH, TKT, GMPPB, EPHB2, THUMPD3, SLC25A12, NEK4

Column: NIHMS1680458-supplement-Supplementary_tables.xlsx-SupTb19-Unnamed_1
Caption: brain protein abundances were associated with depression at FDR q<0.05 (Figure 1, Table 1, **Supplementary Table 1**)
Genes (8): ID1, CSE1L, NDUFA2, TRMT61A, SF3B1, BEND4, ZNF445, XPNPEP3
